Paper: PMC11611403
Source: Rummagene, which extracts columns of genes from supplementary tables. Genes are given as human symbols even where the study used another organism, and not in the table's order.

Column: IJG2024-4668425.nxml-Table_4-Nodes
Genes (12): CACNA2D1, CHUK, FGFR2, GADD45A, KRAS, MAP3K1, MAPK8, RAP1B, RASA2, RASGRP1, RRAS2, SOS2
